Paper: PMC5766549
Gene lists read by software from the paper's tables and supplementary files (Rummagene). Names were converted to human gene symbols, whatever the organism studied; row order is not kept.

Column: 41598_2017_18916_MOESM3_ESM.xlsx-Foglio4-Unnamed_1
Caption: at the top of the list with 481 and 477 edges, respectively (Supplementary Table **S3**)  Table S3
Genes (71): PDGFRA MADCAM1 TRAF5 MRTFB FAM169A BPIFB1 STAC OTULINL ATP2C1 DOP1B GP2 BAZ2B IQGAP1 BNIP5 TBX20 PRC1 KIAA0319L CRABP1 FSTL3 ABCG4 CCDC102A PLPP7 EHMT1 LAMA2 ELOVL6 FAM241A OR10A6 SMC2 TPK1 RTCA SPATA18 UBR1 FOSB METAP1 EPB41L4A SFMBT2 ADCYAP1 SF3A3 AFG1L STRIP2 WASF1 VNN2 ITPR2 VPS35L ROBO3 TGM6 RNF175 LRRTM3 PLXDC2 KRT34 NTNG1 TANC2 FGD5 VWC2L XRRA1 TMX4 SLC4A7 FUCA2 KCNK9 CSRNP3 SRP68 ZNF18 NDFIP2 ITGB5 TRPC4AP KIAA0825 CDK5RAP1 SYT13 RAPGEF4 CRYZ TP53RK

Column: 41598_2017_18916_MOESM2_ESM.xlsx-KEGG_as1-Unnamed_5
Caption: full list of significantly enriched pathways (q < 0.05) is given in Supplementary Table **S2**  Table S2
Genes (9): ADCY2 RYR3 ATP2B2 PRKG1 KCNMA1 STATH GUCY1A2 CD38 PLCB1

Column: 41598_2017_18916_MOESM2_ESM.xlsx-KEGG_as1ph-Unnamed_5
Caption: full list of significantly enriched pathways (q < 0.05) is given in Supplementary Table **S2**  Table S2
Genes (14): ASAP2 WASL ARPC1A LIMK2 PIP5K1B SPHK1 AMPH ARPC1B AKT3 ASAP1 PIK3R1 LIMK1 MAP2K1 CFL1

Column: 41598_2017_18916_MOESM2_ESM.xlsx-KEGG_cas-Unnamed_5
Caption: full list of significantly enriched pathways (q < 0.05) is given in Supplementary Table **S2**  Table S2
Genes (20): ROCK2 EPHB1 SLIT3 NTN1 ABLIM2 UNC5D NFAT5 SEMA3A SEMA4C SLIT2 RGS3 GNAI1 EFNA1 UNC5C EPHB3 RAC3 PLXNA4 EPHA5 NFATC2 EPHA6

Column: 41598_2017_18916_MOESM2_ESM.xlsx-KEGG_kCN-Unnamed_5
Caption: full list of significantly enriched pathways (q < 0.05) is given in Supplementary Table **S2**  Table S2
Genes (19): RYR2 CTNNA3 SGCD ITGA5 GJA1 LEF1 CACNA2D4 CACNA2D3 ITGA11 CACNA2D2 CACNG6 ITGB7 PRKAB1 ITGA9 MYL2 CACNG2 TGFB1 ADRB1 ITGA8

Column: 41598_2017_18916_MOESM2_ESM.xlsx-GO_cas-numInCat
Caption: full list of significantly enriched pathways (q < 0.05) is given in Supplementary Table **S2**  Table S2
Genes (79): ROCK2 CD5 OLR1 SLC51A FLOT2 GJA1 ANXA7 PLPP3 VPS4B GPR158 PLA2R1 GPR68 SEZ6 NPR3 MYO10 CDH18 GFRA2 IL12RB2 AHSG MYH10 P2RY2 RGS7 MYO1D NEU1 CNGA1 ACLY G3BP1 CDC50A NPY2R SEPTIN12 ABHD6 C7 GABRB2 PACSIN1 GNAI1 FLCN SYTL2 IL6 RAB11A GJC1 SGCB ATP8A1 HYLS1 B4GALT1 RNF34 KCNH1 ATP6V0A2 FSHR KCNMB1 CD53 ARL6 SLC8A1 KCNMA1 ITGAL TMEM65 DNAJC5 TMEM50B KCNB2 EPB41 TBCD TMEM38A SLC1A3 KCNIP4 LASP1 CNTN1 CD44 STX1A KCNK1 CAMK2N1 JUP ATP9B STK10 SELE SLC39A11 EFNA1 SWAP70 GDE1 KCNJ3 MAEA

Column: 41598_2017_18916_MOESM2_ESM.xlsx-GO_Nmin-numInCat
Caption: full list of significantly enriched pathways (q < 0.05) is given in Supplementary Table **S2**  Table S2
Genes (23): TRPC6 F2 PRKCB SLC5A12 PKD2 KCNK1 BPIFA1 STC1 P2RX4 TMEM38A NCS1 ERO1A SLC4A4 KCNMA1 CSN2 KCNIP4 SLC8A1 KCNMB1 CACNB2 KCNH1 SCO2 B2M PRNP
